Paper: PMC6428943
Gene lists read by software from the paper's tables and supplementary files (Rummagene). Names were converted to human gene symbols, whatever the organism studied; row order is not kept.

Column: main.nxml--Protein_Name
Caption: identified a set of proteins implicated in DNA repair, including Ku70/80, Trim28, and Rad23a (**Table 1**)  Identification of Y14-interacting Proteins Implicated in DNA Damage Response, Repair, and MetabolismKu80Ku70BRCA2Trim28RFC2MCM8MCM10Rad23aRFC3
Genes (5): MCM8, MCM10, RFC2, BRCA2, RFC3
